Paper: PMC8393956
Gene lists read by software from the paper's tables and supplementary files (Rummagene). Names were converted to human gene symbols, whatever the organism studied; row order is not kept.

Column: cancers-13-04146.nxml--Primers
Caption: = 0.002, and HDAC2 and HDAC9 with CD68 (p < 0.001, p < 0.001) (**Table 4**)  Correlation between mRNA expression levels of different HDACs and expression of TILs (CD3E and CD8A) and TAMs (CD68) in the TCGA cohort (n = 80). R = two-tailed Spearman correlation coefficient. p ≤ 0.05 is considered significant (indicated in bold)HDAC1HDAC2HDAC3HDAC4HDAC6HDAC7HDAC8HDAC9HDAC11
Genes (12): CAPNS1 HDAC1 HDAC11 HDAC2 HDAC3 HDAC4 HDAC5 HDAC6 HDAC7 HDAC8 HDAC9 RPS11
